Paper: PMC11755246
Gene lists read by software from the paper's tables and supplementary files (Rummagene). Names were converted to human gene symbols, whatever the organism studied; row order is not kept.

Column: or-53-03-08867.nxml-Table_I-Gene_name
Genes (13): YAP1, METTL3, WTAP, METTL14, AREG, LATS1, CCN2, LATS2, ALKBH5, MST1, FTO, STK3, CCN1
